Source: Rummagene, which extracts columns of genes from supplementary tables. Genes are given as human symbols even where the study used another organism, and not in the table's order.

Genes (14): GRIN1, KANK1, TRPC6, ARF6, ANLN, FAT1, YAP1, INF2, NCK1, CLIC5, PTK2, TRPC5, CRK, SYNPO
Column: ijms-22-03656.nxml--Unnamed_1
Caption: the signaling events occur. The molecules discussed and their subcellular localization are summarized in **Table 1**  Summary of the Rho GTPase interacting proteins in podocytes according to their subcellular localization, corresponding Rho GTPase(s) and known modulators. MiR-25 is included, although it is not a protein, as discussed in the textInteracting ProteinPodocalyxinEzrinCLIC5NCKCRKARF6ANLNFAT1TRPC6TRPC5FAKKindlin-2uPAR, suPARSYNPOINF2KANKRhophilin-1YAPMiR-25aPKCNMDAR1

Paper: PMC8037304
